Source: Rummagene, which extracts columns of genes from supplementary tables. Genes are given as human symbols even where the study used another organism, and not in the table's order.

Genes (15): COL6A3, COL4A6, COL6A6, ITGA6, LAMC1, COL5A2, COL5A1, COL1A2, ITGB1, COL11A1, COL4A2, COL5A3, COL4A1, COL3A1, COL4A5
Column: oncotarget-09-3663.nxml--Gene_Symbol
Caption: A total of 17 genes were identified from these two pathways (Tables 2 and **3**)  ECM-receptor interaction pathway-related genes in HNSCC cellsITGA6ITGB1LAMC1COL1A2COL3A1COL4A1COL4A2COL4A5COL4A6COL5A1COL5A2COL5A3COL6A3COL6A6COL11A1

Paper: PMC5790491
